Paper: PMC11082260 (part 1 of 4)
Gene lists read by software from the paper's tables and supplementary files (Rummagene). Names were converted to human gene symbols, whatever the organism studied; row order is not kept.

Column: mmc7.xlsx-FLP_ProEvsBasoE-Table_S2_DEGs_in_FL_in_vivo_terminal_erythropoiesis
Genes (257): CA3, PAPSS2, OAF, SMYD2, MYADM, TRIM10, SHISA7, RARG, CCR7, TMEM52, LAMC1, MFAP3L, MBNL2, HK2, SESN2, MAPK12, PAGE2B, DNAJB2, LDHA, TRIB3, FAIM2, KIAA1614, TP53INP1, RIIAD1, ACSL6, RASGEF1B, LRRN2, CCDC88B, PTK2B, FRY, ESRRG, ABTB1, ARRDC4, RGS6, TRIM6, NATD1, CR1L, RCN3, DMTN, ZNF512B, OBSL1, HDAC5, WWC3, HBA1, HBM, KCNK5, H1-2, SLC30A10, STRA6, KIF26A, MUC1, NEFH, OPTN, SMIM5, ERFE, SLC12A9, C12orf75, SLC17A9, GPR176, SRGAP2C, SORBS1, PRKCH, NFKBIZ, LCP2, TNFRSF21, LIMK1, RHD, ID1, ACSM1, LRRC75A, TERT, KLHDC8A, FHDC1, ART4, CNDP2, RAB3IP, SLC25A30, AQP3, RHEBL1, ZNF579, TNS1, IRF6, SLC6A9, SLC5A6, KAT2B, BEST3, FOXO3, RNF130, ATF3, TIMCC, CMKLR1, CPEB4, KAZALD1, ADM2, GAMT, RHCE, BTG1, ADM, TXNIP, E2F5, SLC7A11, RPL39L, WIPI1, IMPDH1, BDH2, TSC22D3, HEMGN, HOMER1, ALAS2, NIBAN2, NDST1, H1-0, RSAD2, SLCO4A1, TMEM233, DHRS13, UBALD2, RAB6B, IQGAP1, ARHGEF19, MCCC2, PDE3A, CABLES2, ALPL, DDX31, SALL2, CHAC1, SACK1F, XKR8, TP53INP2, ABAT, STAG3, CR1, CD320, GNA15, GTPBP2, PLTP, SEL1L3, NUDT4, HLA-A, DNAAF11, MYRF, YPEL4, FCGR2B, MIPEP, TMOD2, CDKN2D, BTG2, MXD3, TNFRSF14, LRRFIP1, RHOB, E2F2, PPM1H, PRMT1, ENPP3, CEBPG, CRIM1, CRACR2A, GP1BB, SOX6, KAT2A, LDLRAD3, SLC29A3, SORT1, RAC3, YPEL3, PSEN2, ULBP1, RNF213, SLC29A2, HMBS, LYN, HBA2, KLF9, CA1, TES, SIGLEC10, FABP5, GDF15, FBN1, ATF5, DDIT4, TRIM32, NLN, GPI, TMEM102, MIMS2, NADK2, LRFN4, MTARC1, GALM, FCGR2A, MAP6D1, RASD1, TMEM120B, GRAP2, TOM1L1, PFKP, KLF10, SRGAP2B, SLC4A1, SOD3, GRHL1, PHOSPHO1, ATG4A, ACTA2, PRDX5, FAM117A, RIN3, NHERF2, HPDL, CHST14, SLC26A2, GADD45A, GADD45G, CASZ1, KHDRBS3, CTH, BEX2, VAMP2, VPS37B, QTRT2, MGAT4A, MAP7D3, CCDC71L, ASNS, INHA, TMEM177, HLA-C, FUT1, USP44, LGALS12, HIP1, BMF, FJX1, CBX7, FAXDC2, SMOX, DCAF4, MIF, PAQR9, TTLL7, ISG20, PHGDH, DDIT3, SOCS3, RNF144B, TSPO2, RPP40, TGFB1I1, ARMH4, SLC25A15, CASP6, ASS1, GNG3, PDE4DIP

Column: mmc7.xlsx-FLP_PolyEvsOrthoE-Table_S2_DEGs_in_FL_in_vivo_terminal_erythropoiesis
Genes (1836): PRPS2, CHEK2, STMN1, SRSF3, PLS1, PPP2R5D, RELA, PARP12, NUDT9, NATD1, UBE2G1, FBXO46, IRF3, ARHGAP12, POLE, ABCF1, TONSL, MED20, APOL3, NEMF, SNAPC2, TSSC4, RAD54L, GPAT4, TMEM86A, SLC27A4, KAT5, USP36, ARRDC1, TGIF1, TMED3, SMC6, CLP1, SPAG9, PI16, RNF215, BLOC1S5, KDM6B, KIF20A, PRNP, NCAPH2, SLC61A1, SMN2, FN3KRP, SAMM50, PYGO2, DBP, ZNF467, POMT2, RRP1, TOP2A, TMEM250, CDK2, DVL2, TMEM134, SLC38A2, SLC43A3, CIB1, RTL8A, RBBP7, ZNF784, NUP107, APOL6, ACYP1, TMC5, NOL6, ITM2B, UBA7, FLAD1, ENO1, NUCKS1, MEGF9, UBQLN4, RAB6B, NSMF, BCAP31, SNRPB, CARD16, EDEM1, WRN, UROD, CISH, TMEM106C, TCEANC, SLFN13, PLK1, ZNF367, POLQ, GNG10, TXNRD1, ATP1B2, ZNF426, CHD3, MAPKAPK2, PTRH2, CNNM4, PTPMT1, SEPHS2, BCAR3, HIGD1A, TIMELESS, UQCC2, CEP131, AP1AR, CEPT1, ITSN1, ANXA1, COPS8, EVI5L, TRUB2, PARPBP, DMWD, OSBPL11, ATP6V0C, BORCS5, MXD1, PHC2, CENPQ, MRPL35, MDH1, RSRC1, VDAC2, STX1A, PHETA1, COBLL1, SLC3A2, DNAJB2, LBR, VAT1, CEP295, SHMT1, ACSS1, NUP93, PPTC7, CDKN3, SFXN1, HAUS7, NFS1, PTOV1, DDHD2, ZWILCH, EPN2, HSD11B1L, PDZD11, TRIP6, FOXP1, KCTD5, TRIB1, ATXN7L2, DHPS, UBAP1, KCTD18, KPNA1, CRTC2, CENPW, TFE3, PIK3CA, DROSHA, C2orf42, ARHGAP23, PEBP1, B4GALT2, ATG13, CHCHD4, TBC1D3K, ERLN, NFKBIB, SMIM24, TBCD, CDC45, UGDH, SNRNP40, PHF6, UBE2Q1, ZFP62, RTN3, SETD9, SERTAD3, YPEL3, ATAD5, CNTLN, DOHH, ZNF184, SPATA24, SLC9A1, MRPL54, PCNA, EXT2, WDR83OS, GPALPP1, PIK3IP1, RBM12B, ARHGAP33, OBI1, C1orf122, CCDC167, RBCK1, SLC30A9, PGM2L1, DZIP3, WDR11, NAMPT, PARVB, TSC22D3, RPTOR, SDF2L1, RLIG1, ALAD, DHFR2, BEX4, INO80B, GTF2H4, DNAJB1, CENPN, LYSMD4, HTATIP2, RRAGC, TROAP, SPATA2L, DSN1, TEN1, OSR2, NRM, IFT25, SLC16A1, STX8, GPAA1, SELENOK, POFUT1, RRM1, UBTD1, CDCA4, IPO9, MED24, TNFRSF1A, CENPP, CLN5, MRPS34, ZWINT, PKIG, CCSER2, H2AC25, LMNA, GINS3, SPPL3, EFCAB11, PRPS1, PAXX, KIF18B, HSPB1, TK1, AKR1B15, TRPV2, H3C1, CRLF3, EPC2, ZFAND3, SLC49A4, CCDC85B, CRELD1, NFKBIE, CCDC34, NSMCE4A, ARID5A, FKBP4, ARHGAP18, MT1G, SMC3, EXO1, PPM1A, RMND1, KCNH2, RUMY1, SPIN1, SQSTM1, AQP1, CCNB1, MAPDA, FIGNL1, ALOX12, PTGES3, TMEM41A, QTMAN, CALR, OR2T33, FH, GCFC2, SLC11A2, IRF7, FAHD2A, SIKE1, KNTC1, LACTB, ANKRD37, SLC50A1, TIMM8B, CHPF2, MCM8, CREB3L4, NR3C1, GUF1, DAZAP2, MAP1LC3B, HMGB2, LAMP1, VPS37B, RNF103-CHMP3, SLC39A4, HAT1, TFRC, MTHFSD, SNN, THUMPD1, CNN3, SMURF1, HBQ1, GAPDH, VOPP1, DHRS7B, SERINC2, TBC1D5, B4GALT7, SLF2, RFC1, PCIF1, CASTOR2, H2BC11, MVP, RHOC, DENND2D, INTS7, NT5DC2, TMEM167B, SLC29A3, EXOC5, COA7, TCF15, KHDC4, SAMD1, TICRR, ZNF655, SLC37A4, TMEM42, EDC3, RSL1D1, MLH1, RNFT1, RAB39B, TRIM68, ARHGAP15, H1-2, GAS2L3, NRBP1, TMEM126A, BNIP3, CREB3, YIPF3, PRG2, NUP54, TARS2, DBF4, RWDD4, NFE2L3, SURF6, ISCU, PDP2, HLA-G, TMEM138, KNL1, CSRNP1, POR, POC5, EBP, CBR3, ZNF419, MGST3, DNPEP, FBXL15, UFSP1, SIRT7, NUP42, RAPGEF1, ANKLE1, G2E3, TMEM98, ORC6, IFITM10, MMS22L, PRKAR2B, MZT2B, CPNE1, FBRS, MORC2, LIN37, EIF4ENIF1, MNT, RDX, BLOC1S4, NDC1, WDR76, DAXX, MAD2L2, POLD1, CDCA7L, TIA1, FBXO5, TSPAN31, CTDNEP1, PRMT9, OPA1, SMIM8, NEK2, METTL25B, DIPK2A, CDR2, TAX1BP3, TCERG1, MRE11, TPX2, MTMR4, ZFAND5, TXNDC12, HEMGN, SARAF, UBALD1, TMED2, CCNA2, GYPE, FAM234B, RASSF1, CPAP, FAM78A, FBXW9, PKMYT1, RWDD3, DNAJB9, RRP12, TUBA4A, ESD, CASP2, TBCB, HASPIN, CBX1, PGF, DLGAP4, CIT, DIS3L2, ARHGAP19, ZNF609, H3C4, SRBD1, COLEC11, SCRN3, DHCR24, C2CD3, SLC25A45, NME1-NME2, PAFAH1B3, KIF18A, CENPE, CPTP, TMED7-TICAM2, KIF15, MZT1, PDE3B, RHNO1, RUMY3, NFIA, TMPO, UBXN6, RAB24, HIVEP1, PLGRKT, BOD1, EXOSC4, MECP2, ARHGAP11B, LDHD, AURKAIP1, FOXRED1, POLA1, PARP10, CEP78, ZPR1, SNAP23, RAD51AP1, CIP2A, CNOT10, TTC14, CSE1L, HYPK, DNPH1, TIMM13, CCHCR1, GBA1, FOSL1, CKAP2L, ARRDC2, LPIN1, GPX4, C8orf58, ATG9A, YTHDC2, DNAJA1, FUS, ESCO2, PSAP, BTBD6, PSMB3, FAM241A, DUSP28, IL1RN, PLSCR1, TMEM256, CSTF2T, ISOC2, C11orf68, CDK4, CSDC2, GPR146, NMB, UAP1, FES, TGFB1I1, IQSEC1, ARID1A, RBMX2, C16orf46, TRAIP, RETSAT, PHF23, IFIT2, IRF2BP1, ATG14, LHFPL2, RBM41, TXK, CHPF, TRIM62, GTPBP6, TMEM208, ABI2, CA2, THAP11, ADIPOR1, TVP23B, TDRKH, RELB, VPS33B, BCAR1, CFAP97, GOLGA5, ASPM, CARD19, NR1D2, CKB, FAM111A, QRSL1, SLC25A33, ENG, TAF4B, ZNF165, ITGA4, H3C10, IFIT5, ARHGEF39, EED, FBXO42, MICB, NTMT1, RNF208, PIK3AP1, TMEM120A, TNIP2, MBOAT7, CEP70, IDH2, LZTS3, CENPI, ZBTB7B, CENPA, BTRC, INCENP, ZNF777, PHF1, KLHDC7B, HECA, RNF217, BBC3, TMEM161B, WTAP, TMEM91, SHCBP1, CDK5RAP2, TRMT2B, GTF2H3, DBR1, SGTA, C2CD2L, S100P, C2orf69, ZBTB22, ZNF296, CD58, SETD1A, SLC22A5, AREG, DRAM2, IRF6, SAXO6, NSD3, H2BC15, RAD51, MGAT3, FOSL2, ELP5, SLC35C1, TPD52L2, HDGFL3, CSTF2, SNRPF, ACSL5, HLTF, DEPDC1B, CTH, RUNDC3A, JAK1, PCMTD1, WIZ, MAPKAP1, PTGR1, FLNA, BCAT2, CDC25C, CEP72, CKAP2, FLII, FAR1, KCTD13, ADD2, PARD6B, DYNC2I2, PIGBOS1, MYH10, ABTB1, ZNF780A, MAFK, STRADA, AMMECR1L, ALYREF, IFT20, KLHL20, FTL, TDP2, ARF1, POLR3GL, TCEAL8, NAA25, ATAD2, GINS4, C2CD5, TTYH2, TTC5, DCTN3, NF2, SGO2, HSPA6, LXN, FTH1, RETREG2, PPP1R14B, DCUN1D2, CEP192, SACK1G, PSMD14, GRSF1, POLR1D, CCDC86, FDPS, PGAM5, XRCC3, FAM110A, CCDC88A, CARD8, SEPTIN11, CNP, FLOT2, MARK4, KIFC2, NOP16, DDAH2, HNRNPAB, RACGAP1, LYL1, VPS41, EPM2A, TBC1D31, YY1AP1, EXOC6, MRNIP, PDXP, TMEM39B, NCAPD3, SYF2, ZNF197, ZSWIM3, SMC2, OTUD4, VPS16, KAT6B, CALM3, NAPRT, KLHL21, SEC14L4, FAM53C, MKI67, QDPR, AVPI1, ANAPC5, HTRA2, STX2, PPP2R1B, MRPL13, H2BC21, BRMS1, PNKP, OIP5, OGFOD2, FKBP2, PLA2G4C, CDKN1A, ACSM3, ATXN1L, BLM, CNDP2, BRD2, STK17B, TMBIM4, LSM10, SUPT4H1, HIGD2A, UBB, MAD2L1, CPSF3, RECQL4, HBP1, PRC1, EMP3, PROSER1, S100A6, SLC6A19, ANKRD54, VANGL1, SMYD5, TFPT, RABAC1, CSRNP2, CBX4, DEPDC1, SSBP4, ASH2L, NFE2L1, PDS5B, GPSM2, NME3, ATG101, TUBA1B, SH3GLB2, POLE2, DEK, LITAF, RAC2, RNASET2, RRAS, NSUN3, COPRS, CEBPG, ANKRD12, CBX5, SLC5A6, ARHGEF2, TNFRSF12A, SMTN, ZNF768, BAIAP2, TM9SF3, MIS18BP1, INTS3, ASF1B, PEX10, PHF2, KIFAP3, METTL14, SMAD2, KNSTRN, CREBRF, SASS6, SVBP, SIPA1L1, STK17A, USPL1, GNAI2, FAM174C, KANSL1L, ESPL1, NUB1, CABIN1, APOBEC3B, SPSB3, ITSN2, PTGIR, CD247, RRM2, MCRIP2, SERF2, HROB, TOPBP1, TYMP, PRR11, MXD3, CHD1L, COL18A1, MTCH1, ELOVL1, PIMREG, MICALL1, PLEKHF1, SIK3, POLRMT, OAZ1, TTF2, LEO1, ISG20L2, ZNF292, CAMK1, SUN2, MRGBP, BOP1, SUV39H1, IL1R1, KIAA0513, WDR62, VPS13C, SSU72, COMMD4, CDK1, ITPKC, METTL1, MYDGF, SMIM29, SLC2A14, NEU1, PPIB, UBE2B, NUP155, ORC1, CENPM, DLGAP5, SOD1, CTPS1, TRIB3, MAT2B, TNFAIP3, ZNF346, HPF1, TMEM140, CENPO, HJURP, PLEK2, SPEN, NUMBL, TNFRSF25, CANX, APBA3, SERPINB1, SEC14L2, CEMP1, GFI1B, LCMT2, MGAT4B, COMT, ZNF574, RANGAP1, RNPEP, JMJD8, SGTB, HAUS8, AEN, TICAM1, DVL1, LANCL1, DDX46, SELENOM, TNFRSF10B, MVD, HAUS1, ABCD3, PBXIP1, HAUS5, OSER1, CAMLG, C22orf23, BORA, LRRCC1, CDC20, ZNF134, SMIM3, SPATA2, CENPT, ZNF384, YDJC, ROMO1, MRPL9, RELT, DAP, BRCA1, ELP3, AKT1S1, IRF2BPL, CEBPB, AIP, FPGS, OMA1, RAB43, FBXO11, PPIP5K2, CSF1, SYNJ2, NUDT1, NSD2, ALDOC, SLC25A10, SELENOS, MFHAS1, HDAC5, RFC2, KIFBP, MAPK9, GET4, ACAA2, GRK2, DHDH, LATS1, KIF2C, ARHGAP11A, ZNF408, METTL2A, GADD45B, ACADM, STX5, ACOX3, B3GNT8, H2AC19, INPP5D, MDC1, KANSL1, ITGB3BP, ZNF83, UBIAD1, CDKL3, MEPCE, DDX21, SLC39A7, TRRAP, MPDU1, CCDC134, PPP2R3B, KCTD21, SPHK1, CRIP1, CNTRL, RSPH9, LMO2, BCL7A, PAQR9, RHAG, AP4M1, CNTROB, ALDH6A1, SLC29A1, PIBF1, TPM4, GATAD2A, LRBA, ABHD10, ACER3, CDCA2, DNA2, CEP164, CDC5L, SNX17, SLC35B2, FGF19, NIPAL3, SPAG5, NDC80, ICMT, OPTN, UBC, KDM1A, PI4K2B, AURKB, PHETA2, PARN, BUB1, ALMS1, SLC9D1, SAT1, MLF2, SYVN1, GDPD5, NDUFS5, FASTKD1, SGO1, ADPRS, NDUFV1, FAM53B, SSH2, C6orf47, KIF4A, RASD1, PHF19, FKBPL, MRPS12, CNPPD1, CENPU, SCARB1, ADI1, TCEAL9, IRAK4, HLA-B, ARIH1, USP21, PCGF6, FANCG, TSPAN14, PNRC1, RNASEH2B, HIRIP3, NUP205, PTTG1, MAP3K10, TNPO1, DUS3L, ATG7, RRAD, ZNF787, DNAJC9, MCM2, UQCC4, GPI, DALRD3, ENOSF1, CTNNAL1, KISS1R, MPHOSPH9, ZC3HC1, PPM1D, EXOSC5, DARS2, PTGR3, BMP6, FIZ1, GBE1, MARCHF9, HMOX1, CMKLR1, DEDD2, ATP6V1E1, HERC3, SMIM14, LIG1, BAG6, PIF1, IKZF1, RFXAP, PRPF38A, CDC34, MICAL2, ZNF580, RCAN1, CDC42EP2, LYSMD2, HLA-E, HSP90AB1, ST8SIA6, DTX3L, ARL13B, TCF19, ELF1, CES2, HEXIM1, PRCC, RCN2, ZFTRAF1, FOXO1, CIART, VASP, PKP4, FUBP1, PRKAB2, RBMX, SLC25A40, FADS3, BUB1B, HYOU1, KIF11, TMEM88, KIF22, NUCLEOLIN, HMGN3, PPP1R16A, H3C2, NCDN, RAD9A, MLEC, ECE2, ELP6, RUMY2, PINK1, SPHK2, RNASEL, QNG1, GLA, H2AC6, PLIN2, RNF126, SERTAD1, PERP, PRAF2, CLSPN, SCMH1, AIFM2, MYO19, SP6, H2BC5, MAP3K2, MAD1L1, ZNF628, TNK2, ATXN7L3, UHRF1, CDC42EP1, DHX34, STIL, GSN, MCUB, MED25, ANKFY1, ACTL6A, RFC4, GLO1, H2AC18, VRK1, DMAC2, METTL5, H2BC18, CORO1B, RRP15, BCKDHA, MUC1, UIMC1, IFI27L1, TMEM225B, BRD4, RORA, PNKD, FERMT3, FBXO31, CCDC18, ISG15, BAG1, MTFR1L, DPH2, HSPA1B, SFT2D2, INTS9, FAM13B, LMNB2, CDIP1, TAF1B, TMCC3, UBE2M, ASB13, USP37, GTSE1, LRRC8C, RHBDD2, ALG8, PGGT1B, TDP1, GATA2, WBP2, IMMP1L, TMEM52, BTG3, FXR2, ORAI3, APOBEC3F, ZNHIT2, MSRB1, MANSC1, PRR14, NFKBIA, GZMM, INTS8, KRR1, MAP1LC3B2, UROS, ANKRD33, SWAP70, LDAH, FEN1, VASN, RCE1, KLF5, GJC2, ELL3, RAB4A, CUTA, KLF16, CDCA3, NUF2, ZMYND11, KCTD20, PLEKHM3, CD47, DUSP5, KDELR1, BLMH, DHRS3, NPIPB6, SLC35E1, CTSF, MGRN1, OR2T8, MAP3K12, TMUB2, CHEK1, PIP4K2C, DHFR, MT1X, MAFF, RTN4, FOXM1, DDX11, KLF15, GNPTG, ZNF771, PHLPP2, ATAD1, TACC3, STRBP, SPDL1, XBP1, NACC1, LRR1, GKAP1, MIEN1, TUBG1, UBLCP1, COX19, PIGC, BCL6, RBL1, PLD6, TAF3, DIAPH3, PGPEP1, LANCL3, XRCC4, MPV17L2, SPI1, STRIP2, SPC25, PBX3, PREP, PCLAF, ATXN7L3B, ASPH, MRPL51, RPP30, GPBP1, VPS26B, PSIP1, MTMR12, LTBP3, IRS2, NFKB2, GSK3A, FICD, CDCA8, GTF2H1, PELI2, RPSA, FZR1, IDH1, PDF, BUB3, GOLIM4, MIB2, AMDHD2, SCO2, DRC8, ZFAND2B, ITGA5, TNIP1, HINT1, REM2, CCDC174, DDIAS, ING1, ARFIP2, NENF, KREMEN1, BAG3, WDR70, SRSF6, NR2C2AP, TSR3, KCTD11, COP1, MSI2, SQOR, C5AR1, RNF114, NIPSNAP3A, STAT6, SLC52A2, PTP4A1, CTNND1, RGL4, PPP1R3B, TSLIG3B, RNASEK, XPC, MAP4, FAM222B, TRAPPC11, LAMTOR1, MAST2, ZNF845, MBOAT2, DAPK3, CENPV, MRS2, CD36, PSENEN, NAE1, RNF44, TMEM209, EGLN2, ZNF653, YBX3, RFWD3, ACOT7, UBE2R2, ATP11A, RFX5, BTG1, AP5M1, HMGB1, UBE2T, RPP40, TRIAP1, CHTF18, POLA2, BCL3, ZNF888, ENO2, NPIPB9, CLN3, HSDL2, HCCS, ZNF554, DCK, ACOT9, FAM114A2, PEX5, IQCN, TFDP1, CNBP, RUBCN, SRI, CPEB4, TXNRD2, KPNA2, TBC1D14, CCDC14, YEATS4, TXNDC11, NR4A2, CBY1, TARBP2, EZH2, TMSB4X, PDZK1IP1, HDAC1, TPRN, DNAJC15, BEX2, ZNRD2, PRKRA, SAAL1, SLC31A2, TM7SF3, NCAPG2, ARL15, TRMT61A, TCHP, KIF24, IRAK1, EIF4A2, TIPARP, PARP9, PYGB, HERPUD1, GCC1, BARD1, CENPK, CITED2, C4orf33, SKA1, MTMR1, H3-3B, SIN3A, KLF6, TUBB6, KAT2B, TAP1, GRPEL1, TRIM21, TPGS1, ELF3, HSPBAP1, B4GALT3, TMEM18, C19orf25, SPAG16, TMEM175, SLC6A6, PRDX1, CEP135, OSGIN1, INAFM1, SMARCE1, HSPH1, OGFR, FERRY3, MACROH2A1, CASP8AP2, SPSB2, SHC1, PNO1, CCNB2, CPLANE2, PIGK, NUSAP1, ANKRD53, R3HDM1, IFIT3, BICRAL, GADD45GIP1, KIF14, NABP2, DCLRE1A, ZBTB2, KLC2, C1orf116, NNT, SUPV3L1, SLC43A2, GNL3, NFIL3, CLK1, SMC4, ERCC6L, TMEM70, WDR12, NXT1, GNPAT, CLEC2B, NANS, GPX3, IDS, SAMD9L, MTREX, ERAL1, E2F8, POC1A, SMC5, LMNB1, FANCA, ZNF581, OSM, PPIP5K1, ADAM17, HDDC2, PSRC1, GABARAPL2, KIF5A, ECT2, GNPDA1, RNGTT, MRPL1, HSP90B1, CFD, LTBP1, DTYMK, NRARP, E4F1, SPIN4, MAP2K1, CNKSR3, IFT27, SKIC8, YY1, VMA22, GNS, DNMT1, TMEM115, ZNF639, ARSB, FUZ, SLC35F6, EIF4EBP3, CSDE1, SRSF1, KRT19, CCDC66, MOB3A, TGFB1, TADA2A, CDKN2C, AMPD2, ATRN, LSM5, RAD51C, RBBP6, SOD2, TPRG1L, HSPA1A, SCLT1, UBR7, PRR7, C8orf82, TLCD2, PRIM2, HCN2, PCBP1, NEK9, TRABD, MXI1, OLA1, APOBEC3G, MIA2, SPA17, SLC35H1, ACP5, CBFA2T2, ATF3, NCAPG, NUP37, APOBEC3A, TM7SF2, PNPLA2, RNF10, ZC3H4, DHRS4, ARB2A, H2BC12, STAG1, CTSD, SPACDR, CYREN, EXOSC10, MZT2A, CCNF, CDK5RAP1, PBK, HMGN2, GUSB, SNRPD1, ERF, MELTF, NR1D1, VEGFA, TOP3B, PLPP5, HSPA9, LYSET, RCCD1, NFAT5, CHD6, BRI3, SAYSD1, E2F7, STRA6, MGAT1, MT2A, RASL11A, AASDH, NONO, METTL17, NDUFA8, TSEN34, NEDD1, OXCT1, R3HDM4, ANLN, MED12, GNL1, NCBP1, SRSF10, NPEPPS, CDCA5, RMI2, SLC68A1, PAK1, WDR31, B2M, TKTL1, CEP152, CDH1, BOLA3, TMUB1, ERCC3, DHX40, TYMS, ZNF324, RAB11FIP3, DONSON, CBFA2T3, ABITRAM, VDAC3, GABARAPL1, FIRRM, RMND5A, HMGB3, ASAP3, GFM2, NEIL3, NDUFA9, TUBGCP3, CDK9, RNASEH2A, KDELR2, CTU1, CHRM4, RAN, RGL2, IFIT1, MNAT1, PDXK, FAM89B, NCAPH, SKAP2, FRMD8, ERN1, SMPD4, CCDC9, SAT2, TMED9, SMC1A, PRIM1, CLIP1, JADE1, GPRASP3, ANKRD39, NHEJ1, C8orf88, FOXJ2, ING2, FBXL14, DEPP1, PLRG1, H2AZ1, MEX3D, RPS6KA1, SEC13, BST2, RBBP8, TMEM94, SPTA1, CPSF4, CDC25B, MRPL16, ZRANB1, RPA3, GINS2, TTLL7, CDC7, SCYL1, ADNP2, AGGF1, MTA1, MAP7D1, THAP8, HMGN1, USP1, RAB9A, C19orf73, CYB561A3, RAB5A, JMY, CRTC3, KRIT1, BIRC2, ST6GALNAC6, PPP1R35, TIMM21, WDR74, SLC39A6, ZC3HAV1, SECISBP2, ABHD2, ARHGDIA, RNF181, POT1, TMEM203, PLLP, GMPS, STAT5A, MELK, GSTCD, MTERF2, ANP32E, DDIT3, PHF13, NBN, MRTFB, FTCD, ARMCX6, MYBL2, CRB1, ZFAND4, ZFAND2A, ANKRD27, B9D2, CEP57L1, APOBEC3C, THAP4, NDRG2, VRK2, GSDMD, DNLZ, NUP85, FANK1, TPI1, GLUD1, ELMO2, CDC42BPB, ZNF593, KIF23, TUBB1, UBE2I, CCDC43, BRCA2, IRF2BP2, RTCA, CASZ1, CREG1, GPR75, LIN9, HOMEZ, KIFC1, CREM, SIAH1, SLC4A2, CDKN2A, PHKB, BEST1, ZNF598, B4GALT1, CDK2AP2, IFI30, CENPF, CYB5B, PIM3, TMX1, BBS10, MAP2K7, STX18, H4C8, ALKBH7, WDR45, MUC20, STK40, CDC23, HMMR, TRIP13, DYNLL2, PC, UBE2S, FANCI, HEXIM2, FAF1, ORAI1, CCSAP, ORC5, B3GALT6, MEF2D, EEF1AKMT1, MYLIP, CENPL, MTMR2, ELOVL5, GEN1, SFMBT1, ZNF57, TRIOBP, GABARAP, CCNE2, ZC3H12A, BIRC3, EIPR1, PPP3R1, CCM2, CPEB1, CDIPT, SPNS1, NAPEPLD, ZFPL1, SRPK1, BTK, ZBTB21, COMTD1, TRIM59, LRP11, KLHL9, UBE2C, SPC24, DNASE2, CEP97, ATP6V0E1, SESN2

Column: mmc9.xlsx-FLC_ProEvsBasoE-Table_S4_DEGs_in_FL_in_vitro_terminal_erythropoiesis
Genes (1665): HMGB2, MAP6D1, E2F2, FRAT2, FZD3, ARMCX1, PRXL2C, ASIC4, SP140L, ZNF618, PLSCR4, CDR2, AK6, CACNA1I, HDHD5, CHCHD6, C2CD2, H2BC12, TMEM182, ABRAXAS1, SOX4, YES1, DYNLT3, LANCL3, KAT2A, MYD88, THBS3, HAGH, ARHGAP22, MIMS2, TMBIM1, SLC25A22, GAL, ATP6V0B, AGO2, JADE2, SLC17A9, POLR1B, MIF, DAB2IP, SLC27A1, SCRN2, NFE2L3, CPNE3, DCTD, NSMAF, SDC3, PLEKHA4, EMC10, PIERCE1, CR1, ASB9, TSHZ1, KIF14, GRINA, FOXH1, DEFA1, ZBTB24, KNL1, RASSF3, FAM124B, NINJ2, FUT4, DZIP3, QTRT1, WNT5B, TTC27, FITM1, RNPEP, ZFP64, PTPN6, IL2RG, SYNGR1, SPTBN2, DOK3, OAT, TP53INP1, ZBTB12, FAAH, IRAK3, F2R, FANK1, SDC4, DENND10, DUSP3, ELL2, AMPD2, HOMER1, H2AC16, GOLGA8B, B3GALNT1, PGD, NHLRC4, BCAT2, MTA3, CCNJ, NPEPL1, ESCO2, POLR1C, ZP3, PLEKHH1, H3C3, DDN, RNF19A, CMBL, ECT2, RAB6B, JUNB, CDKN1C, RGCC, CABLES2, LRFN1, PEBP1, PPP1R26, FABP5, PKP2, PGM2L1, LPCAT4, RINL, GRHL1, OSBPL6, SOX12, CNN2, PMVK, CST3, SPMAP2L, STK26, ACHE, RPL39L, APBA2, MAP4K1, QPCTL, TAL1, MANBA, PHLDB3, ZNF579, HAGHL, SULT1A1, NRGN, TUBB1, FBXW8, HOXA9, NOP16, KYNU, NDUFAF2, H2AJ, TTYH3, IFT43, CENPF, PPP1R16A, DUSP14, ZNF439, PANX1, ARRB2, FLYWCH2, USP13, LMCD1, CARD16, KLRG2, ZNF280C, LRP5, EFCAB12, CLBA1, ALAS2, SLC25A37, LDLRAD3, LGALS3BP, ATP1B2, CITED4, TUBG1, FAM131A, NID1, KEL, LIMD2, PALM, KAZALD1, ABCC1, QPRT, EIF4EBP3, GPI, DUS2, KCNE3, STK33, IL40, ZSCAN31, SLC4A1, DPEP2, CCNE2, ABAT, TGIF2, GDPD5, WBP2, GPR146, NFIC, BTN3A1, SYTL4, DIAPH3, SOD3, GLIPR2, ROBO2, FAM135A, STK10, ARHGEF39, TCF19, GCLM, CCL14, G6PC3, SRGAP2C, TRIM32, DPPA4, MAST3, TMEM177, HOOK2, SLC35F2, SKA2, TRIM44, CCDC102A, DCK, LGALS12, CCDC167, TP53RK, TK1, KIAA1671, HBG2, H2BC18, EXTL2, IPO4, NR4A1, ACCS, TTC28, FBN1, SNX30, KIAA1958, ALDH1A1, TSPAN32, DNALI1, IFNGR2, IGFBP4, SELPLG, ZNF581, RRAS2, BCR, SHISA7, UBASH3A, MARVELD1, SACS, CPQ, GSTM5, MRI1, ANXA4, WIPI1, PIK3R2, NINJ1, TBL2, SP2, ZNF835, TMOD1, KLHDC8B, PPP2R5B, SURF6, METTL4, RUNX1, TAFA2, ZNF786, TOR4A, SALL2, LDLRAD4, ZNF521, UBE2D4, VPS37B, PYGO1, NUSAP1, SNX22, NMU, RAB3IP, HK1, MXI1, AK1, MRC2, MAP7D2, MESP1, ATP6V0D1, RAPH1, HDAC11, SIK1, PRDM6, SLC6A8, PANK1, SMYD3, MFAP3L, ODAD4, PLD6, H2BC17, WWC3, SH2B3, RRM2, RNASE1, SLC30A1, DSG2, IQGAP1, CHST2, GTPBP1, FHDC1, PACS1, LRRC61, ANLN, PDIA5, MYADM, IFITM3, TSNARE1, ELMO3, FAM174A, ACP6, RNF135, FAM86B2, KREMEN1, RBP5, C16orf86, ERGIC1, UNG, TET3, PTGS1, TROAP, ZNF32, KIFC1, VSIR, STAP2, ST8SIA4, TESMIN, AKR1C3, DNMT3B, HELB, CCNA2, CRLF3, HCFC2, GORAB, SH3KBP1, TMEM263, PFKFB3, SLCO4A1, APOA1, LRG1, FCGR2A, IRF6, ARHGAP12, MPV17L, FAM216A, ZNF667, GTSE1, FBLN2, PUS1, NADK2, SLC39A14, SORD, SRM, MYB, FUOM, KRT1, TCEAL8, H2AC25, PHF19, MECOM, SPRED2, ZMYM3, RASA3, DCAF4, PAM, YPEL3, GYG1, GNL3, NIPSNAP1, H6PD, DNMBP, S1PR4, NRARP, DGKA, EEF1AKMT3, OSBP2, PSMB10, H2BC26, DNAH14, SUN2, DHRS13, VEGFB, UNC119, CASP7, BEST3, PXYLP1, CNRIP1, ATG4A, WDR74, HSPA12B, CD37, CCDC106, NOPCHAP1, HBG1, LZTS2, CR1L, ANKRD16, CPOX, AGO1, PRPF40B, CYP4V2, SERPINA10, BCAM, BEX3, SATB1, TMSB10, TBC1D4, DPH1, TNFRSF21, IMPDH1, RRP1, TNFRSF25, ATP1B1, AQP3, PJA1, CYTL1, TIMP4, LEF1, LONRF3, RNASET2, GLRX, ZNF491, FKBP9, DHRS7, DMC1, EHD3, APOL4, TXNDC12, XG, NPM1, CCR7, TNFRSF12A, JUP, TPM4, SEMA7A, ESPN, THNSL2, P2RX4, PEMT, NPM3, ST6GALNAC4, MCOLN1, FAM117A, ABHD5, MCRIP2, TLN1, GPR137, GRAP2, FKBP11, CTRL, PITPNM2, NXN, PHETA1, EHBP1L1, MARCHF2, STK24, ACTN1, MVB12B, UBE2E2, TREML2, RAP1GAP2, TRIM29, GP1BB, TMEM185B, NEU3, ICA1, AMHR2, ARF3, DAPK1, VMA22, FAM50A, CD63, SLC25A30, ZMAT3, PPM1F, PLEKHA2, FERMT3, MT1G, PAQR8, H4C8, STRN3, IFIT1, PPP1R9B, EXD3, B4GALT5, CRB1, DCAF13, SPRY1, FECH, BFSP1, ABTB1, RARA, SLC20A1, BPGM, LNPK, ATAD2, ATG4D, RILPL2, MRTO4, VWA5A, DRC4, ILK, HMBS, NLE1, RORA, EDNRB, SLC36A1, HDAC7, DLK1, SLC16A10, BDH2, RASD1, GALNT4, ARHGEF6, CHST14, CCDC112, CERK, SLC1A4, RIOX2, TMEM63C, NATD1, OPTN, KIT, ZNF660, DMTN, SLC7A5, NDN, TMCC2, DHX33, NYAP1, PHKA1, AKIRIN1, SEMA4C, PPP2R1B, ERMAP, MTARC1, UBALD2, MATK, COLGALT2, SLC12A6, PDCD5, FAM162B, RRP9, P2RX5, RIPOR3, SSH3, MAP7D3, PTGR3, UCP2, SMOX, FAIM, RETSAT, ZNF672, NCEH1, KIF13A, WDR35, SGK1, CDKN3, LRRC8D, H3C4, USP40, ATP8B2, LBH, ME2, STING1, TMEM192, TXNRD3, IGFBP3, PDCD2L, NIBAN2, WIPF3, RYK, CRHBP, TFAP4, RNF123, SLC7A1, VAV3, PARP6, CABLES1, GPX7, H2AC20, ERAP2, RREB1, SLC44A4, H2AC14, CTSH, PDE6B, GMPR, AGAP2, DSTN, ZNF711, HOXB4, SACK1H, ETS2, TSEN2, CPEB4, CENPE, AURKA, CTSZ, GRAMD1A, POMGNT1, TACC1, E2F8, FBXL19, ZNF395, MARS2, SFXN4, CEP164, C3orf80, MFNG, TOP6BL, RPP40, L3HYPDH, RRBP1, H2AC11, TRO, DHX58, RHCE, DNAAF11, JAZF1, HOMER2, GCSH, PGAP4, PTPRC, CRACD, ZNF112, DCAF11, NOD1, RNF170, MYBBP1A, FGFBP3, PDP2, SRGN, ZBTB16, BTG2, ANKRD9, MAP2K3, IKBKE, H2BC11, CAD, KLF13, LY9, SIGIRR, NRSN2, AP2S1, CDK2AP1, NHLRC1, FAM90A1, CLK3, B4GALT6, RNASE6, FXYD5, GALNT2, GAS6, CRACR2A, ZNF467, COPRS, MIPEP, NUMBL, TRMT1, GPM6B, NDST1, MXD3, PLXNC1, AHSP, NEO1, FCN3, STK39, SLC14A1, ADGRE2, TTLL1, G0S2, LGR4, MACF1, COQ8A, COX6B2, BAD, RFX7, TRIM26, GAMT, CORO1B, FCHO1, SHCBP1, SLC35E3, KCTD9, RNF208, CKAP2L, ZER1, NEFH, CD84, BTG3, ALPK1, QSER1, SLFN14, NFE2, HBE1, CD320, CHCHD10, PKDCC, AMT, TARBP1, KAT2B, GIMAP2, ATAT1, INPP5B, NAPA, SNAP29, BMF, GPT, NMRAL1, TACC3, LHFPL6, ERO1A, SPAG5, WDR3, RHD, EPS8L1, CARNMT1, POC1B-GALNT4, DOCK11, H2BC9, HEXA, CALHM6, CTXN1, RCN3, MAP9, UBXN6, CPT1A, LAMC1, EPB41L4A, ADGRA3, CSF2RB, EPB42, GYPB, FAM20B, ACRBP, CMTM1, PATZ1, ZBTB9, ACTG1, AMBP, TAGLN2, PLEK2, PEAR1, ZMYM2, LAPTM4B, TGIF1, TNS3, ID1, QTRT2, NRROS, MFHAS1, PLXND1, ZBED1, H2AC6, EIF4EBP1, CARHSP1, FGD3, WIPF1, CYFIP1, NUDT4, SERPINF1, FAM89B, H3C2, OSBPL7, MUC1, LRATD2, GDI1, FAM117B, CITED1, CASP6, ARRB1, RGS6, PODXL, ZNF385B, DNAAF4, SAXO6, DLGAP5, DIAPH2, B4GALT2, CTSF, KIF11, PRR3, ANKRD23, ZNF565, ZNF783, ANKRD50, MRPL24, UFD1, TMEM120B, ANO1, ATOSB, STEAP3, DEFA1B, SLC9B2, MGST2, PTPN7, ALDH7A1, DENND5A, KHDRBS3, JADE3, PRR5, APOC3, MSN, QSOX1, RYR3, ETV6, PDE4A, SLC25A24, CHCHD4, CLCN3, SLC5A6, FKBP1B, TMEM72, EML2, CDKN1B, NCKAP1L, ASF1B, ZNF641, TRAF3IP3, BOD1, ANKEF1, ZC3HAV1L, TRAM2, GRTP1, CCDC86, DTX3, CDK6, EGFL7, AP2A1, ANK1, SEC23A, RFPL2, LTBR, ZNF496, H3C12, DPF3, MAFG, SUGCT, FNDC3B, NDC80, PRKCH, PCBD1, RXRA, NCAPG2, KLHL5, YDJC, CAND2, CBLL1, CD81, FJX1, E2F7, XKR8, C4B, LGALS3, TOM1L1, EPN2, METTL1, ELMO1, OAF, MKI67, MPO, MYO18A, HDAC5, USP46, FRMD6, HEY2, CARD9, BTN3A2, ZNF662, PLPPR2, TSPAN5, SMYD2, NT5DC3, ENO2, TF, ZFYVE21, MYBL2, TMPRSS13, CMPK2, CAMKK2, HLA-A, ICAM2, ARL8A, RAD23A, NSMF, ARL2BP, EAF2, SLC75A1, SLC12A9, H1-2, POGK, IL7, KHK, TNRC18, IDH1, ZDHHC9, CKAP2, NME3, HDAC10, HMMR, ARHGAP39, CAVIN2, CCND3, SPRY2, TSTD1, PUS7, MGST3, GYPE, SERPINB9, THAP4, GAS2L3, H1-10, GATD3, CTSC, H3C8, PTK2B, FAHD2B, TRANK1, QTGAL, NIT2, HBZ, PPARGC1B, YBX2, PLAC8, KIF4A, OSCP1, LEPR, STRA6, TYMP, ARHGDIB, KLHL6, CFAP263, PF4, SLC16A1, C4B_2, TIRAP, MLH3, CASP8, NPW, EDIL3, RGS10, ZKSCAN2, SLC19A1, P2RY8, SLC25A39, GDPD1, NICN1, TTC19, UBE2T, ACSL6, SPTBN1, CCDC68, SRGAP2B, OIT3, HBM, PARP12, CLUH, C19orf12, TOX, FNDC10, IRF2BPL, POLM, MTSS1, ELK3, NARS2, LRP3, HMGN3, SYNJ2BP, SLC22A16, SERPING1, LRRN2, SERPINA1, HSD11B1L, GEMIN5, ANP32E, TMEM35B, NCK2, ARHGAP4, FCGRT, SINHCAF, TYSND1, TET1, MEX3A, UBE2E3, CDC25B, DDX31, GM2A, SAMD13, PAQR9, CSF1, CPNE8, GADD45G, CCDC8, B3GNT5, UROD, CMTM7, KIF23, MRPS2, GRAMD4, KIF18B, SLC29A2, ADGRG1, NAAA, PCYOX1, RHOV, RPUSD4, RUNX3, TP53INP2, NIBAN1, GNG2, EVL, TULP4, SLC25A42, TNS1, SRGAP2, FBXO16, CPVL, SLC25A23, IL27RA, SLC6A9, FHL3, KIAA0232, KIF2A, PIM1, TNFRSF19, RSAD1, RNF130, RIMS3, ORAI1, ERMP1, CDC27, RUNDC3A, CCDC78, INF2, PHF13, SMURF2, IDUA, LHFPL2, LAPTM5, FGFR1, SAMD1, EXD2, HSPG2, GRK3, GNG3, PRDX2, EMILIN2, ZMYM4, RNF122, LRRC75A, DNAJB2, SYK, CRISPLD1, PCK1, MAGED1, HSD17B1, DFFA, SACK1F, SORBS1, ZBTB37, H2AC4, ADM5, KRABD3, FDX1, HSPB6, DGLUCY, ESRRG, CCDC92, POC1B, ANKRD27, PRKX, FAXDC2, SNX10, CBX7, POLR3G, GIT1, HBB, SRPK2, SLC16A9, NOTCH2, FGFRL1, POLR1G, DOCK9, REXO2, ENDOD1, NAT10, EXOC3L2, RIN3, PPM1H, CHD3, RIIAD1, TRPV2, PRAF2, BRPF3, TLE1, TUBA4A, MZT1, PSEN2, HEBP2, STK32C, DOCK2, APOE, LRRFIP1, OCIAD2, DUSP2, TGFB1I1, CDC14B, ME3, PDLIM1, NUF2, ACOT4, GNPNAT1, RFX2, TICAM1, ZNF296, PRSS21, WDR43, SMYD5, CTSL, SLC43A2, PLEKHG1, UBE2S, SMPDL3B, HBA2, FBLN1, LENG9, BACE2, FSCN1, DES, PRMT1, ABCG2, ZMIZ1, ANO6, UROS, AKAP19, RRAGD, FHIP2B, PPOX, CFAP97, DTD1, PCSK9, PPP1R9A, TCP11L1, SCARB1, BBS2, PYGL, RTL6, ABHD14A, THNSL1, STRIP2, RNF44, TPX2, KCNK5, AZU1, MYC, TRAF3IP2, CAMK2G, TK2, APH1B, PLA2G4A, GAR1, ABHD15, FGF5, SLC2A1, GALM, SGPP1, BCL2L1, FADS3, DCLRE1B, NTN1, GUCY1A1, ANKH, TRIP10, INCENP, POLR3D, HCLS1, ACOT2, H2AC13, TBC1D9B, PLIN3, MYO15B, SH3BP1, PWWP2B, POMT1, TAF1D, QTMAN, ZNF202, RAB11FIP1, RCN1, KCTD15, CUL7, DNAJC28, YWHAH, ZNF883, USP43, MARCKSL1, DMAC1, PLTP, ZNF233, GCLC, TP53I13, EMC9, HEMGN, WDR54, PHACTR2, SLC25A29, MEF2C, VCF1, SLC27A2, TRIB2, ADM, GPSM2, SELENON, RASA4B, FSTL3, KMT5A, PTGR1, TERT, SLC25A15, AMACR, TXNDC5, FLNB, MRPS26, RNF43, TRAF3, TGFB1, NEXN, C2CD2L, PTTG1, RARG, SLC26A1, VILL, FKBP7, AGPAT2, CSNK1E, SEC14L1, SRD5A3, AKAP1, NTHL1, CDKN2C, SH3RF1, CIP2A, NDE1, DNASE1L3, PPAN, H4C12, DCTN3, MAOA, IGF2, H2AC15, SGSM2, CRTC1, SRXN1, TTLL7, MYT1, MBOAT1, TRUB2, BID, ITGA2B, SLC25A43, NEK2, AKNA, CCDC120, ST8SIA1, SLC66A1, RBM38, AKR1C1, HTRA2, NR1D1, SIPA1, AQP1, SQOR, AZGP1, GCNT1, CD8B, SCARB2, TMEM243, TMED3, SHLD2, BRME1, CSRP1, H4C5, EZR, AGFG2, TGFBRAP1, GYPA, TBL1X, PTMS, BLVRB, H3C11, RGS3, GTPBP2, ZNF691, SSBP2, TMEM102, COCH, TGFB3, MAML3, SLC26A2, AGTRAP, RABEPK, ZNF74, GYPC, CNDP2, MREG, SERINC5, MRNIP, UAP1, PDSS1, CLDN7, C2CD3, PAPSS1, NECTIN1, CTIF, SPACA9, ZNF512B, CYP2E1, SPTA1, ATG9A, APOL1, E2F5, DONSON, SLC35C1, AGPAT4, ALDH2, BIRC5, DHODH, GATM, NREP, C8orf82, APOC1, MLKL, RNF144B, PLEKHG4, USP36, ZKSCAN7, SLC30A10, TANGO2, CCDC88B, LDHB, TSPO2, PNPLA8, STAT5A, APBB1IP, PIGQ, TDRD7, HPDL, PHOSPHO1, TESC, SCAMP3, CGREF1, VAT1, N4BP2L1, H1-4, APOBEC2, ZNF239, TMCO4, PPBP, DALRD3, SLC22A4, HOXB3, UGDH, FTH1, ARPC1B, NLN, ABHD4, ZNF827, EPHB4, CD58, MGST1, LIMK1, ACSL5, MEGF8, TRIM10, GMPPB, SLC27A5, NOL6, SOX6, ABCB9, MAP2K6, TMEM144, ALB, DIXDC1, HPD, NAMPT, ISG20, ZBED3, ZDHHC8, INTU, CSK, TRIP6, CCNF, H4C1, CASP4, MYL4, SCO2, RASA4, IGSF8, ERF, ITM2C, ALKBH2, BTBD2, DENND2D, H3C10, NUFIP1, ZDHHC3, SYNE3, PODXL2, PPM1M, SLC38A1, GDF15, GNA15, ENG, NDRG1, KIF26A, KDSR, AKR1A1, SLC24A3, VGLL4, ARHGEF25, PEG3, RBFOX2, SKA1, PEX11A, TRAP1, ACACB, KDM7A, CNN3, RALB, GALNT7, TMEM220, ANO8, SNCA, TIMP1, TCEAL4, BAIAP2, PLLP, GADD45A, ABO, HK2, TSPAN6, PLAAT5, STOM, RAB3IL1, MAPKAPK3, NTAN1, RBM47, CYP2W1, HACD1, EFNA3, ALAD, AGAP3, NFKB1, PTPN13, COX17, CBX2, FES, PRSS57, INPP5K, SAMD10, ITSN1, ROR2, TUT4, CD302, FZD4, NOB1, TMC5, GDF11, APLNR, ADA, APOA2, SLC25A4, ATM, TFDP1, SPATA13, TMEM63B, CCND2, TSPAN14, RELN, ACADSB, FAM178B, CXADR, ZNF516, MARCHF3, C19orf44, ZNF114, TMEM25, LTBP4, CDCA2, LAMB3, AKR1C2, ACY1, COBLL1, BSPRY, SMAD3, ISYNA1, TMEM216, PRTN3, IFFO2, SMIM5, GIPC1, MMD, NAT14, ENTR1, HJURP, PDE3A, ART4, H2BC5, AMPD3, CAPN5, EHMT2, DLGAP4, DNAAF9, PUM3, D2HGDH, CENPN, MEST, ICAM4, RAP2A, CCNDBP1, LYN, EEF2K, IARS2, FAM222A, HEMK1, CCP110, HTR1F, NPR3, MAP4, LRP10, FRRS1L, NBPF1, ANXA11, DOCK5, PGAM1, DIMT1, SMAD6, SFXN5, NSD2, RNF145, NUDT14, DUSP23, RUMY2, DNAAF2, EARS2, ARRDC1, ERFE, LRFN4, ARL10, MARVELD2, NFATC1, RUFY3, ABCB10, ZNF697, PNPLA6, STK11, ZBTB41, ZNF69, CLSTN3, KANK1, MST1, PRC1, PLEKHA8, ZCCHC14, H1-5, GCHFR, FZD6, RNF149, NOLC1, AGMAT, GSTM4, RRP12, BPHL, MACROH2A2, ZNF470, MCCC2, H2AC17, H1-0, WNK1, PTGR2, LYAR, CAPN1, FABP1, TSPAN18, ABCB6, SLC2A10, ATP7B, MPZL1, MKNK2, CENPA, APOBEC3A, SIX5, LDHA, TMEM268, ZNF391, RHEBL1, CCNB1IP1, TRIM8, HS2ST1, HS6ST1, PBDC1, RAD21, DRAM1, INSIG1, UNC13B, PLEKHH3, HBA1, TMEM14A, ECHDC3, SMPD2, OSBPL1A, GUK1, ADARB1, RAB38, CRYGD, TIMCC, FBXO9, ESRP2, SYNGR3, YPEL4, CDCA3, SFRP5, SNAPC1, ENC1, CFD, TMEM43, FBRSL1, HELZ2, MOB1B, EPCAM, ITGAV, IFIT3, MPI, DEF6, BEND3, MLC1, KATNAL1, LCA5, HECTD4, PPFIBP1, ARHGAP23, KPNA5, SELENBP1, SPR, PRKAR1B, EBPL, IFT54, DENND11, PKIG, MAGI1, ARL6IP1, PRSS8, FAM89A, SPTB, CRYZ, TCF4, FAM171A1, PPP1R14A, AHCY, BMAL2, PAQR7, CDKN2D
